Paper: PMC7131892 (part 139 of 222)
Gene lists read by software from the paper's tables and supplementary files (Rummagene). Names were converted to human gene symbols, whatever the organism studied; row order is not kept.

Column: NIHMS1554664-supplement-Sup_DataSet_4.xlsx-GO_PD_FB-Unnamed_199
Genes (28): ABTB3, BEND3, CASP1, CEACAM3, CHAC2, DNAAF11, ELOC, GTF2A1, IL13, KIDINS220, LATS2, LDHD, MAML1, MAPK7, NFE2, OTUD3, PRTN3, RALGDS, RB1, RHOB, RSPO1, SCRT2, SERPINH1, SGO1, SIAH2, SPRED1, SSTR4, TGFBR2

Column: NIHMS1554664-supplement-Sup_DataSet_4.xlsx-GO_PD_FB-Unnamed_200
Genes (28): ADAM17, AP2M1, CCNH, CDC16, CHI3L1, CIAO1, CXCL10, DUS2, ETV3L, FMN2, FPR2, GPSM1, GREM1, HBG2, ITGAM, LCK, LRTM2, MAP2K5, NEK7, NMI, OTUD7A, SGO1, SPINT4, SUZ12, TAF3, TOM1L1, UCN, WDPCP

Column: NIHMS1554664-supplement-Sup_DataSet_4.xlsx-GO_PD_FB-Unnamed_201
Genes (28): APC, BAG5, BATF3, CXCL11, DSTYK, FPR1, GAS6, GPD1, HDAC2, KCNMA1, MAP1S, MZT2B, NAT8, PELO, PPP1R1C, PTPRG, RACGAP1, SMAD3, SNAPC4, SPATA22, SPDYA, SSTR5, TAF7, THBS1, TUBGCP2, UBB, USP38, ZNF350

Column: NIHMS1554664-supplement-Sup_DataSet_4.xlsx-GO_PD_FB-Unnamed_202
Genes (28): ANAPC11, BACH1, BCL2L10, BMP3, CAMSAP1, CEP85, COX11, CRIM1, CRK, CXCL8, FOS, GAA, GFI1B, GPT, GRIN2A, HAUS1, KL, MAFG, MXD4, PER1, PRKCD, SLC26A1, SLIT2, TAOK3, TBC1D24, TM2D1, USP50, ZNF224

Column: NIHMS1554664-supplement-Sup_DataSet_4.xlsx-GO_PD_FB-Unnamed_203
Genes (27): CDC42EP3, CLIP1, DUSP7, E2F7, FOXL2, GATA2, HNRNPU, KRAS, LEF1, MBIP, MDFIC, MMP14, MMP26, NCOA3, NLRP5, ORMDL3, P2RY1, P3H4, PEX19, PLK2, PTPRK, SCD5, SMPD1, SRC, SRR, TUBGCP2, USP47

Column: NIHMS1554664-supplement-Sup_DataSet_4.xlsx-GO_PD_FB-Unnamed_204
Genes (27): AZU1, BCL2L1, CACNB3, CARTPT, CD27, CDK1, CEP85, DAB2, DIABLO, DMRTC2, DNAAF1, ENOPH1, FZD5, GLRX5, GNA12, HAUS8, ILK, IRAK2, ITIH2, MAP3K7, PLXNB1, SERPINA1, SOAT2, TAF1D, USF1, USP22, WNT10B

Column: NIHMS1554664-supplement-Sup_DataSet_4.xlsx-GO_PD_FB-Unnamed_205
Genes (27): BMP6, BSG, CCKAR, CDK4, CHMP2A, DNMT3L, DOCK5, KIF3A, MAPK7, NDUFV1, NEIL2, NLRP7, PDCD6IP, PDGFA, PINK1, PRNP, PTPN22, RANBP3L, RPS27L, RUVBL2, SERPINA10, SNCA, SPOCK1, SYK, TAF10, TRERF1, UBB

Column: NIHMS1554664-supplement-Sup_DataSet_4.xlsx-GO_PD_FB-Unnamed_206
Genes (27): ACOX2, APBB2, BHMT, CAST, CCSAP, CER1, CLEC12A, CLIP1, EP400, FLCN, FOXB1, HSF1, KIF2C, MED20, MRAP, NOTCH2, PKIB, PLCG2, PLK1, PML, PRKACG, SERPINF2, SMAD1, SMAD3, STC1, STXBP5, TUBG1

Column: NIHMS1554664-supplement-Sup_DataSet_4.xlsx-GO_PD_FB-Unnamed_207
Genes (27): CD109, CEBPB, CHMP1A, CRB2, DUSP18, FAM170B, FURIN, GOT1L1, HTR2B, KISS1, KLF10, KRT1, LRPAP1, MAEL, MAFK, NDUFA13, NGF, NPHP4, PBX3, PCYOX1L, RET, S100B, SETD3, SKA1, SOX4, TAGAP, USP32

Column: NIHMS1554664-supplement-Sup_DataSet_4.xlsx-GO_PD_FB-Unnamed_208
Genes (27): CAB39, CHRNB2, DLC1, DUS2, FRS2, GDF6, GTF2F1, HAUS8, ITGA2, KCNAB1, KIDINS220, MAPT, MMS19, MMUT, NDNF, NELFA, NOL3, NOTCH1, OLR1, PAPSS2, PBK, PDE6D, POGZ, RAP1GAP2, RCOR2, S1PR1, TADA3

Column: NIHMS1554664-supplement-Sup_DataSet_4.xlsx-GO_PD_FB-Unnamed_209
Genes (27): ALDH1A1, ARRB2, ASXL1, CCK, CD109, CD34, CSGALNACT1, F5, FASN, FMN2, GREM1, HORMAD1, KIF3A, LMNA, MED1, MIDN, PAK1, PGGT1B, RBPJ, RLN3, ROBO1, ROCK2, SLCO4C1, SMYD3, SPRY2, TIMP4, VPS4A

Column: NIHMS1554664-supplement-Sup_DataSet_4.xlsx-GO_PD_FB-Unnamed_210
Genes (27): ANKRD53, BUB1B, C5AR2, CAPZA2, CD300A, CYGB, DBNL, DEFB4A, DGKI, DUS1L, ERAP1, GAPVD1, HMGB1, HSD17B12, ING2, MTA2, MUC1, NKX2-2, NKX3-1, NODAL, PCNA, PMAIP1, PTEN, SELP, SOCS5, TLR6, TUBG1

Column: NIHMS1554664-supplement-Sup_DataSet_4.xlsx-GO_PD_FB-Unnamed_211
Genes (27): APIP, APP, ARHGAP12, CABP1, DAB2IP, DDIT3, DIS3L2, ERAP2, GP1BB, GPRC5B, HEXIM2, ITGB1, KYAT1, MAP1B, MAX, MORF4L1, MRTFA, PATJ, PDGFRA, PRNP, PTGER4, SHCBP1L, STAT3, USP19, VCAM1, ZFYVE9, ZG16

Column: NIHMS1554664-supplement-Sup_DataSet_4.xlsx-GO_PD_FB-Unnamed_212
Genes (27): AKT1, ARHGAP42, ARID5B, CAPN2, CCL11, CHRNA7, CRK, DAPK1, DCTN4, DYNC1I1, ETFDH, FANCD2, FGG, FOLR2, GLYAT, HBE1, KLB, PKIG, RALY, RAN, RBPMS, SKI, SOX14, TADA2B, TBC1D10C, TET3, TLR4

Column: NIHMS1554664-supplement-Sup_DataSet_4.xlsx-GO_PD_FB-Unnamed_213
Genes (27): AVPR1A, CALM3, CLCF1, DYNC1LI1, E2F6, ERCC3, FGA, FZD1, GGTLC1, GPHN, HAVCR2, HBG1, INSL5, MCRS1, NCK1, NLRP12, NOD2, NR1D1, PRKAA1, RAB6A, RCE1, RGS14, RIPK1, SGSM1, SLF1, SRC, VEGFC

Column: NIHMS1554664-supplement-Sup_DataSet_4.xlsx-GO_PD_FB-Unnamed_214
Genes (26): APOA2, ARRB1, ATF5, B3GAT3, BCL10, BNIP3, CCL19, CD300A, CENPC, CEP20, DOCK1, FGB, GPS1, IFNA7, IRF3, NEK5, NOLC1, NPPC, RHOG, RNF111, RSPH1, SPTLC3, SUMO2, TAOK3, TBC1D21, TOMM20

Column: NIHMS1554664-supplement-Sup_DataSet_4.xlsx-GO_PD_FB-Unnamed_215
Genes (27): ADORA1, AGXT, ANO6, APBB1, BOD1, BOK, CCN1, CCNB1, CD36, DLAT, DPF2, FER, GRK2, HBD, KASH5, MAP3K5, MLST8, PTEN, PYDC1, RNF222, SIN3A, SIN3B, SKI, SORL1, TBC1D2B, VCPIP1, WFDC8

Column: NIHMS1554664-supplement-Sup_DataSet_4.xlsx-GO_PD_FB-Unnamed_216
Genes (26): ADAM17, ASPH, CCAR2, CDK5R1, CORO1B, DHCR7, ECM1, FSCB, IFNA14, LDB2, MAP2K5, MAP4K2, MDFIC, OXSM, PHIP, PSMD2, PSRC1, RACGAP1, ROCK2, SAA1, SMARCA4, SYCN, TBC1D16, TGFBR2, TPP1, YWHAG

Column: NIHMS1554664-supplement-Sup_DataSet_4.xlsx-GO_PD_FB-Unnamed_217
Genes (27): ADAM9, ANKRD6, ATP2A2, ATP5F1A, CARD16, CDC42EP5, CXCR2, DFFA, F11R, FABP1, FABP4, GALR1, GRIN1, HOOK1, HOXD12, IFNA13, KLHL21, MAT1A, MTFR2, MYOD1, PARP15, S100A8, SMAD2, SPIRE1, THBS1, TRIB1, WDR5

Column: NIHMS1554664-supplement-Sup_DataSet_4.xlsx-GO_PD_FB-Unnamed_218
Genes (27): ACSL1, BBS1, CDCA5, CPAMD8, DUSP5, DZIP1, E2F8, EFNA3, EIF3F, FOS, IFNA17, ITGA2, JUN, KBTBD8, MAP2K1, MAP3K7, MC4R, PC, PTPRR, RACK1, RHOH, ROCK2, RPH3AL, SAA1, SOCS6, TRRAP, ZYX

Column: NIHMS1554664-supplement-Sup_DataSet_4.xlsx-GO_PD_FB-Unnamed_219
Genes (27): ADRB2, APC, AXIN2, CASP3, CHMP7, CLASP2, CSTB, CTBP2, FIS1, FOXH1, GBA1, GPR55, HDAC2, IFNA4, NAV1, NUS1, PKIA, PLCE1, PPIB, RAP2B, RIPK3, RNF26, RTP1, RUVBL1, SMAD1, TDO2, WNT9A

Column: NIHMS1554664-supplement-Sup_DataSet_4.xlsx-GO_PD_FB-Unnamed_220
Genes (27): ADGRG3, AJUBA, ANGPT1, ANPEP, BICDL1, C1QTNF1, FNIP1, HBB, HOOK1, HSPD1, HTR2B, INHBB, LRRC3, MAP3K2, NLRP8, NPAS2, NPPA, PARP16, PCCA, PDK1, PIWIL2, RGS14, SHMT1, SOCS5, TERF1, TERT, TOPBP1

Column: NIHMS1554664-supplement-Sup_DataSet_4.xlsx-GO_PD_FB-Unnamed_221
Genes (26): APC, ARL6IP5, CD34, CDK1, CEP162, CHST9, CITED2, DEFB4B, EDAR, GPX1, HERC5, HOXB9, KIF15, LCN1, MCEMP1, MKI67, MSX1, NOD2, NQO1, NRL, PHYKPL, PRKCA, PTEN, RAD23A, TBC1D10B, TOPORS

Column: NIHMS1554664-supplement-Sup_DataSet_4.xlsx-GO_PD_FB-Unnamed_222
Genes (26): ACBD7, AHI1, AHSG, ANGPT1, AP2A2, AQP1, ATM, BMP10, CBFA2T3, CLDN3, CXCL13, ESPL1, F2R, FGF2, GPS1, IL20RB, LDB1, PPP1R35, RIOX2, RPS7, SOAT2, SPRY2, UBB, UCN3, YEATS2, YOD1

Column: NIHMS1554664-supplement-Sup_DataSet_4.xlsx-GO_PD_FB-Unnamed_223
Genes (26): ACSS1, ACTN4, ADORA2B, AQP3, CHEK1, CTR9, DYNC1LI2, FGF18, FSTL1, GPNMB, HSD11B2, LEP, MAP7, PDE5A, POC1A, PRPSAP1, PSAPL1, QARS1, RALGAPB, SIAH2, SNCA, SRP68, STING1, TADA3, TNFRSF6B, ZNF746

Column: NIHMS1554664-supplement-Sup_DataSet_4.xlsx-GO_PD_FB-Unnamed_224
Genes (26): DGAT1, DHX9, DSN1, DYNC1LI2, GSTM4, IL6, ITIH3, JUNB, JUND, LRRC15, MAD2L1, MAPK8IP3, MMS19, NAIP, NLRP6, NODAL, PLA2G1B, PRMT6, PTPN11, RASA4B, SFRP2, SHMT1, SHMT2, TGFBR2, TMEM259, TSC1

Column: NIHMS1554664-supplement-Sup_DataSet_4.xlsx-GO_PD_FB-Unnamed_225
Genes (25): BAG4, CAMK2N1, CEBPB, CEP350, CSKMT, DBI, DBNL, EPS8, FPR1, HELZ2, MAP9, MTHFR, PDCD6, PENK, PODN, PPIC, PPM1L, PTPN2, RGS19, RGS3, STOX1, TBK1, TMEM179B, TNFAIP8, USP18

Column: NIHMS1554664-supplement-Sup_DataSet_4.xlsx-GO_PD_FB-Unnamed_226
Genes (26): ACAD9, ADRB2, ALK, ARNT2, ATP6V0C, CARD18, CCL13, CEP44, CKAP2, DAB2IP, GCC2, HIF1AN, HPGD, HSF1, LRRTM1, METRNL, NCAPD3, PAXIP1, PDE6H, PRKN, RASGRP1, SH3BP5L, SLC26A2, SPINK7, TAF4, TRIM16

Column: NIHMS1554664-supplement-Sup_DataSet_4.xlsx-GO_PD_FB-Unnamed_227
Genes (25): AGAP5, B3GNT7, CKAP2, COA8, DRD3, DUSP19, DUSP6, GDF9, GLDC, GRIN1, INSR, KIT, LAMP1, NAA16, NPR1, NRBP2, ODF2, PPM1E, PRKCB, PSMD13, SKA3, TLR4, TRIM28, TTBK1, ZNRF3

Column: NIHMS1554664-supplement-Sup_DataSet_4.xlsx-GO_PD_FB-Unnamed_228
Genes (24): ABRAXAS2, AGFG1, BLID, BORA, BRAF, CCL21, CDKN2A, CITED2, DDX4, DMWD, ECPAS, FASN, FCAR, GABRA5, GBA1, HSP90B1, LPAR3, MAP3K10, MAP3K12, NPW, P4HTM, PTPN2, RARG, ST3GAL2

Column: NIHMS1554664-supplement-Sup_DataSet_4.xlsx-GO_PD_FB-Unnamed_229
Genes (25): CCDC62, CDK5RAP2, CEP295, COL6A3, DEFB114, GRIN2B, GSN, HNRNPU, HYAL3, IGF1R, KAT5, MAPT, MCRS1, NLGN1, NPB, PDXDC1, PRNP, RALGAPA1, RIPK1, SFN, SLC35B2, SMAD3, SPRY2, TBXT, WASF2

Column: NIHMS1554664-supplement-Sup_DataSet_4.xlsx-GO_PD_FB-Unnamed_230
Genes (24): ACAN, ADRA2C, ALDOB, ARRB1, CCSAP, CHID1, CHMP6, CRB2, DACT2, DMBT1, DMTN, GPR37L1, IQGAP1, MALT1, NDEL1, NKX3-1, PCP2, PPARA, PSMC3IP, RAC1, RELA, SERPINI1, SUPT3H, TH

Column: NIHMS1554664-supplement-Sup_DataSet_4.xlsx-GO_PD_FB-Unnamed_231
Genes (24): AHCYL2, BUB3, CD14, CENPV, D2HGDH, ENDOG, KSR1, LRRTM4, MOS, MT1X, NPAS4, ODF2, PRKN, RARA, RIN1, SDCBP, SERPINA5, SERPING1, STC1, TBX20, THBD, TRRAP, UCN, USP20

Column: NIHMS1554664-supplement-Sup_DataSet_4.xlsx-GO_PD_FB-Unnamed_232
Genes (24): ACAA2, ADIPOR1, ARHGAP1, B4GALT5, BMPER, CCL19, CDK5RAP2, CIAO2B, DCC, DCTN3, DDIT3, DHTKD1, DTX3L, EME1, GPR37, MAP2K5, NR0B2, PIK3R5, PSMD12, PTCH1, SERPINH1, SHARPIN, SMCR8, TMEM63A

Column: NIHMS1554664-supplement-Sup_DataSet_4.xlsx-GO_PD_FB-Unnamed_233
Genes (24): ARAP1, CACNB3, CAMK2N2, CD55, CDH5, CHP1, COPS8, DNAJB1, FSHR, GBA1, GOLGA2, GPAT4, ITGB2, KIF13A, NUMA1, OGFOD3, OXSR1, PROP1, RPS3, RPTOR, SHH, TBC1D10C, THBS1, TTN

Column: NIHMS1554664-supplement-Sup_DataSet_4.xlsx-GO_PD_FB-Unnamed_234
Genes (24): A2M, ACBD4, ANGPTL4, ANXA5, B4GALT3, COL1A2, CYGB, DEFB114, DUSP5, FMN2, GFRAL, INSR, KATNAL2, MAGI2, MAP3K11, MDM4, MME, NRXN1, NUSAP1, PPARG, SMAD2, SPINT4, TFAP2A, TNFRSF11A

Column: NIHMS1554664-supplement-Sup_DataSet_4.xlsx-GO_PD_FB-Unnamed_235
Genes (24): ABCE1, CD47, CLN3, CRIM1, E4F1, ERBB2, ERCC4, F2, HLCS, HTRA1, IDH2, KIF23, LRP5, MBD5, NUMA1, PLCE1, PPID, RABEP2, RTP5, SAA1, TAF7, TDRD9, TRIM22, VASN

Column: NIHMS1554664-supplement-Sup_DataSet_4.xlsx-GO_PD_FB-Unnamed_236
Genes (24): ADIPOQ, ASCL3, C5AR1, CSPG4, DDIT4, FBN1, FBXO43, FZD9, GPR15LG, HAUS2, ITGAV, ITIH2, JUN, NEK1, NMUR1, PER2, PLPP3, PSMB10, SEPTIN2, SHMT2, SOCS4, SOD1, SPINK1, THEM4

Column: NIHMS1554664-supplement-Sup_DataSet_4.xlsx-GO_PD_FB-Unnamed_237
Genes (24): ACBD3, AKT1, BUB1B, CASP3, CBS, CLSTN1, DDR2, DEAF1, FGF2, KIF23, LRRK2, MACIR, MTCL1, PAK2, QRFP, RAB40C, RAN, RBPJ, RIC8A, SPOCK1, TLR6, TMEM100, TUBGCP4, UBA52

Column: NIHMS1554664-supplement-Sup_DataSet_4.xlsx-GO_PD_FB-Unnamed_238
Genes (24): ABAT, ACOT11, ADIPOQ, ADRB3, ALS2CL, BCL2L11, BMP10, CBLC, CDC25C, HAUS2, IFT172, ILK, LEP, MYBBP1A, NHLH2, PDE5A, PI16, PRNP, PSAP, PSMB11, RGMA, RGS14, SIAH1, ZNF354A

Column: NIHMS1554664-supplement-Sup_DataSet_4.xlsx-GO_PD_FB-Unnamed_239
Genes (24): AIFM3, BPNT1, CAST, CHRNA7, ELMOD2, JUN, MAPK8IP3, NPLOC4, NPM1, NPM2, PPIH, PROK1, PTTG1, RBPMS2, SIRPA, TGFBR2, TRIM54, TUBGCP4, UBB, UMOD, USP17L2, UTS2B, WBP2, XRCC2

Column: NIHMS1554664-supplement-Sup_DataSet_4.xlsx-GO_PD_FB-Unnamed_240
Genes (24): ACTR1A, ALDH1A3, ANXA2, CAV3, CDC42EP4, CKAP2L, CLASP2, DUSP10, GPS2, GREM1, HPGDS, KIF11, LMTK2, MAP3K19, PDE6H, PINK1, S100A14, SLC30A10, SVIP, TAF7, THOP1, TRH, USP17L10, WNT3A

Column: NIHMS1554664-supplement-Sup_DataSet_4.xlsx-GO_PD_FB-Unnamed_241
Genes (24): ABAT, ADAMTS9, ARHGAP45, ARHGEF12, ARL3, CD27, CLEC4C, FAM161A, FBXW5, GATA2, GPR22, LPIN3, LRRC19, MAP3K21, MUC20, NF1, PDHA2, PRDX3, PRKCE, SH3RF1, SMAD3, TACC2, TXNRD2, USP17L17

Column: NIHMS1554664-supplement-Sup_DataSet_4.xlsx-GO_PD_FB-Unnamed_242
Genes (23): ADARB1, C1QTNF12, C2CD2L, CALM2, CD109, CDK1, CENPE, CEP55, CR1, DUSP6, DUSP8, KCNK3, M1AP, PLCB1, PMVK, PSAP, RFXAP, RNLS, SOST, TSC1, UBE2N, ZC3H12A, ZFPM1

Column: NIHMS1554664-supplement-Sup_DataSet_4.xlsx-GO_PD_FB-Unnamed_243
Genes (23): ALX1, ANKLE1, BCL2, BTG1, C5AR1, DNM3, ERN1, GAS2L3, KIF20B, LVRN, MAP3K12, MTHFD2L, NODAL, NUDCD2, PPP1R36, PROS1, RGS6, RPS27A, S100P, SOCS3, TMEM225, VASN, WWOX

Column: NIHMS1554664-supplement-Sup_DataSet_4.xlsx-GO_PD_FB-Unnamed_244
Genes (23): BRCA2, CIB1, DIO3, DYNAP, ETAA1, HCLS1, KASH5, LILRB3, MED6, MTARC1, NDST3, PC, PELI2, PITX2, PKHD1, PTEN, RBPJ, RGS7, RTP2, SERPINA12, SOCS3, TIMP4, ZNF365

Column: NIHMS1554664-supplement-Sup_DataSet_4.xlsx-GO_PD_FB-Unnamed_245
Genes (22): ADAP2, BNIP2, CALM1, CDK7, ELOVL7, FLRT2, HAND2, HJV, MAP3K5, NRAS, OLA1, PTPN11, RACGAP1, RALB, SIRT7, SLC19A1, SOX2, SPRED1, TADA3, TAFA3, USP19, XDH

Column: NIHMS1554664-supplement-Sup_DataSet_4.xlsx-GO_PD_FB-Unnamed_246
Genes (23): ARNT2, BBS4, BHLHE40, CIRSR, CPNE1, DRD1, EGFLAM, F2R, FNTA, GP1BA, ITGA2, MEIOB, MTOR, NDOR1, NKX2-5, NMS, NTRK3, PINK1, PPP1R14D, RASA3, SHCBP1, SNCA, TOMM20

Column: NIHMS1554664-supplement-Sup_DataSet_4.xlsx-GO_PD_FB-Unnamed_247
Genes (23): ACSL6, AKT1S1, ARHGAP30, C1QTNF2, CCL27, CDKL2, COL3A1, DPYD, GTF2H2C, HDAC3, IQGAP1, KATNB1, LRP5, LRTM2, MEIS2, NDNF, ROBO2, SOCS1, TBXT, TLR1, TNFSF15, VAMP2, WFDC8

Column: NIHMS1554664-supplement-Sup_DataSet_4.xlsx-GO_PD_FB-Unnamed_248
Genes (23): ACADSB, ARAP1, ATP13A2, BMPER, DRC4, EPGN, FGD2, FIGLA, GNAT3, ING2, IQCB1, ITSN1, KCTD1, KSR1, NFAM1, PDP1, POC1B, PRKN, SERPINB7, SIGIRR, TLR6, VEGFB, WNT4

Column: NIHMS1554664-supplement-Sup_DataSet_4.xlsx-GO_PD_FB-Unnamed_249
Genes (23): A2ML1, ADAM9, ADCYAP1, ASCL2, BCR, CKLF, CPAMD8, DTX1, EGFR, FXN, FZD4, GAS6, GP1BA, HFM1, ITGA1, MST1, NCOR1, NEDD1, OGDHL, SHH, SMYD3, SNCG, TICAM2

Column: NIHMS1554664-supplement-Sup_DataSet_4.xlsx-GO_PD_FB-Unnamed_250
Genes (23): CDKN2B, CORT, CSTB, DDOST, GAREM1, GPR149, IQGAP3, ISCA2, KIF2B, LDLRAD4, MZT2A, NR2F2, NTF4, PEX19, PHF21A, PLK3, POU3F2, PRKG1, RINL, SERPINB12, SOX17, TCHP, TXNRD3

Column: NIHMS1554664-supplement-Sup_DataSet_4.xlsx-GO_PD_FB-Unnamed_251
Genes (23): ADH4, ADRA2C, ARRB2, BRCA2, BRF1, C15orf62, CD34, CDKN2A, CLTC, ELFN2, GPX1, HACD1, IFIT1, INKA1, LCN1, NPNT, PCCA, RET, S1PR2, TAF5L, TARM1, TGFA, TNKS

Column: NIHMS1554664-supplement-Sup_DataSet_4.xlsx-GO_PD_FB-Unnamed_252
Genes (21): ATOH8, BCAS3, BNIP2, CEP19, CHRNA7, CNTF, DHX9, EFNA5, JCAD, LEP, MINK1, NDST2, PBX1, PTPRJ, RALGAPA2, RTN4RL1, SCG5, SGO2, SIGLEC14, TXNRD1, UBXN1

Column: NIHMS1554664-supplement-Sup_DataSet_4.xlsx-GO_PD_FB-Unnamed_253
Genes (22): AMOTL1, BBS4, CIAO2B, CKAP5, CLASP2, CLTB, DUS2, FFAR4, IRS2, ITIH3, LRRK2, MAPK11, MED4, MGAM, NAIP, NPPA, PAK1, PIK3R5, POU3F1, ROR2, SS18, TAT

Column: NIHMS1554664-supplement-Sup_DataSet_4.xlsx-GO_PD_FB-Unnamed_254
Genes (22): ACSM1, ACTL6A, AIDA, BCR, CCDC40, CHMP4A, CHRNA7, CLEC5A, ECI2, KDF1, NLRC5, NLRP3, NLRP7, PDE6G, RPS3, RPS6KB2, SLC33A1, SNAI3, SPDYA, SPRED1, TBC1D28, TNFRSF11A

Column: NIHMS1554664-supplement-Sup_DataSet_4.xlsx-GO_PD_FB-Unnamed_255
Genes (21): ACBD7, ACSF2, CSNK1D, EGLN2, ERBB2, GATA4, ITGB3, KATNB1, MAD2L1, NF2, NRG3, PPARA, PPP1R14A, PTK2, RMDN1, SGPL1, SRGAP3, TAOK2, TYW1, UCP3, WWOX

Column: NIHMS1554664-supplement-Sup_DataSet_4.xlsx-GO_PD_FB-Unnamed_256
Genes (20): BCL9L, DDO, HEXIM1, HTRA4, IGFBP4, ILK, KIFC3, LATS2, LPO, MAP9, NF1, NIBAN2, PRR5, RNPEP, S100A9, SPINT2, TBCD, TMPRSS6, UCP2, WDR73

Column: NIHMS1554664-supplement-Sup_DataSet_4.xlsx-GO_PD_FB-Unnamed_257
Genes (20): ASPDH, BNIP3, CCK, CENPV, CEP131, CETN1, COL6A3, CSNK1D, GPX4, MAPT, NR5A1, ONECUT1, PDCD4, RANBP3L, RGPD4, RXRA, SERPINF2, SOD1, TYMS, ZFP91

Column: NIHMS1554664-supplement-Sup_DataSet_4.xlsx-GO_PD_FB-Unnamed_258
Genes (20): ACCSL, ADRA2A, ANGPTL4, ARHGEF12, CNR2, FOXE3, HSD11B2, MESP1, MVD, NIPBL, PROK1, RTN4RL2, SBK2, SERPINI1, TBCD, TBL1XR1, TFAP2A, TIMM22, TPGS1, UBB

Column: NIHMS1554664-supplement-Sup_DataSet_4.xlsx-GO_PD_FB-Unnamed_259
Genes (20): APOD, CALR, CEP131, CFAP74, CHP1, CRYZL1, FOS, GFRAL, GGT6, GREM1, HASPIN, IFI16, MTHFR, RHOH, SLC25A46, SRGAP1, TEAD1, UBC, XCL1, YAP1

Column: NIHMS1554664-supplement-Sup_DataSet_4.xlsx-GO_PD_FB-Unnamed_260
Genes (20): AGTRAP, AIM2, AURKB, BRDT, CXCL17, DHFR, GBX2, HEXIM2, LDLRAD3, MBIP, PDHB, PEX14, PRDM9, PRKAR1B, SMAD1, SMAD4, SPRY4, TBC1D9B, TCEA1, XCL2

Column: NIHMS1554664-supplement-Sup_DataSet_4.xlsx-GO_PD_FB-Unnamed_261
Genes (20): ACAD11, ADAM8, ADAM9, AHCYL1, AJAP1, APOLD1, FABP1, HELT, HTRA3, LRRK2, PLK4, PRKAR1B, PTTG1, RCC2, S100A7, SIPA1L1, SIX3, SSTR2, TPGS1, WFDC13

Column: NIHMS1554664-supplement-Sup_DataSet_4.xlsx-GO_PD_FB-Unnamed_262
Genes (20): ADA, ADAM17, CDC42SE1, CHMP4C, CIRSR, CXCL17, GDNF, GSTM4, GTF2F2, KIF2C, LRG1, LRRC66, MAP3K21, MICAL3, MVB12A, OXTR, PCOLCE2, SEPTIN1, TH, WFDC12

Column: NIHMS1554664-supplement-Sup_DataSet_4.xlsx-GO_PD_FB-Unnamed_263
Genes (20): ACBD4, ACSL1, ARHGAP11A, ATOH8, FGF2, HMGB1, INCA1, MAT2A, NAA80, OR2A4, OXTR, PCBP2, PKIG, PLK4, PRUNE1, RAD21, RPS27A, SKOR1, SOSTDC1, SPINK1

Column: NIHMS1554664-supplement-Sup_DataSet_4.xlsx-GO_PD_FB-Unnamed_264
Genes (19): ACKR3, AEBP2, ANKRD53, ARHGEF15, BACE2, CASP3, CHST11, CHST14, COL4A3, EFNA1, GRM1, HIGD1A, KANK2, MAPK15, NFS1, PRKACB, PTPN1, SUN1, TRRAP

Column: NIHMS1554664-supplement-Sup_DataSet_4.xlsx-GO_PD_FB-Unnamed_265
Genes (20): ADIPOQ, ARL6IP5, GPS1, KPNA2, NF1, NFU1, NME7, NPM1, P2RY12, PDGFA, PI16, PRODH2, RUNDC1, SPAG16, SRC, TDG, UCHL1, WASHC5, WFIKKN2, XRCC6

Column: NIHMS1554664-supplement-Sup_DataSet_4.xlsx-GO_PD_FB-Unnamed_266
Genes (19): ABRAXAS2, C5AR1, CAMK2D, CHML, DTL, DYNC1LI1, ELANE, FASN, GALR2, GMFB, LEMD3, PENK, PTK2, PTTG1, SKA2, SMARCC2, TCF4, TNIK, YWHAG

Column: NIHMS1554664-supplement-Sup_DataSet_4.xlsx-GO_PD_FB-Unnamed_267
Genes (19): ACBD3, BTD, CEP57, CEP63, DLC1, INPP5B, JTB, MAP3K5, PDGFC, PHLDB2, PPEF2, RB1, RGMB, SERPINA9, SERPINB2, SLC2A4, TLE1, ZEB2, ZGPAT

Column: NIHMS1554664-supplement-Sup_DataSet_4.xlsx-GO_PD_FB-Unnamed_268
Genes (19): AGAP6, C1QTNF2, CEP170, CSGALNACT2, EGLN2, ESR2, GPATCH3, GPER1, GTF2E2, KNTC1, LPAR1, MAP3K7CL, PTGDR2, ROBO1, SERPINA6, SLC8A1, SRC, TMEM135, VWC2L

Column: NIHMS1554664-supplement-Sup_DataSet_4.xlsx-GO_PD_FB-Unnamed_269
Genes (19): ABAT, CMKLR2, DSG4, FAM110C, FGD2, FGF18, GRIN3A, GTF2A2, HAS2, HNRNPAB, NDEL1, NTRK1, PSEN2, SLN, SNCA, TBC1D8, TPST1, VCP, ZNF675

Column: NIHMS1554664-supplement-Sup_DataSet_4.xlsx-GO_PD_FB-Unnamed_270
Genes (19): ADARB1, ASCL2, CALM2, COPS8, CST5, DMBX1, EGFR, GHRL, GLB1, HSF1, INHBC, IPO7, LRIG2, MARF1, MRGPRX2, NCOA2, NRTN, PLK2, PRDX3

Column: NIHMS1554664-supplement-Sup_DataSet_4.xlsx-GO_PD_FB-Unnamed_271
Genes (18): ARHGAP19, B3GNT2, CST2, DYNC1LI1, DYNLT1, IGFBP3, INKA2, INPP5F, KCND2, KIF18B, NRG1, PEX11A, PRKCE, SERPINA12, SMAD2, STK39, TAF13, TGFB1I1

Column: NIHMS1554664-supplement-Sup_DataSet_4.xlsx-GO_PD_FB-Unnamed_272
Genes (19): CST1, ELOVL6, HSF1, IFT54, KATNA1, KIT, KPNA7, MCC, MCPH1, MFHAS1, MTOR, NCOR1, PLK2, RAG1, SIPA1, SPRED2, TEAD4, TERB2, UBE2O

Column: NIHMS1554664-supplement-Sup_DataSet_4.xlsx-GO_PD_FB-Unnamed_273
Genes (19): ARL2, BOD1, BRAF, CARD16, CIDEA, GSTA4, HEPACAM2, LRRTM3, MAP3K3, MEI1, MYOCD, NPAP1, NTRK2, P4HB, PLEKHG5, SERPINB7, SERPINB9, TACC1, TFDP1

Column: NIHMS1554664-supplement-Sup_DataSet_4.xlsx-GO_PD_FB-Unnamed_274
Genes (18): A2ML1, CD300LF, CHST11, DUSP2, EID2, EMP2, GOLGA2, HAUS6, KLRK1, NCOA6, NOTCH1, PTEN, RACK1, SOCS6, TBC1D26, TMEM201, TOB1, ZFP36L1

Column: NIHMS1554664-supplement-Sup_DataSet_4.xlsx-GO_PD_FB-Unnamed_275
Genes (19): AKT1S1, ARHGAP8, CDC25C, CEP78, DSEL, FBF1, GPX1, GSAP, IGF2, ITGA1, LDB1, NTMT1, PAK1, PKIA, PPARA, SCG2, SERPINB12, SOX11, SS18

Column: NIHMS1554664-supplement-Sup_DataSet_4.xlsx-GO_PD_FB-Unnamed_276
Genes (19): ANG, ARHGDIG, BACE1, CALM3, CCDC81, CDT1, CLPX, CORO1B, FAM89B, LILRA2, LRRC3C, MAFB, P2RX2, RPS3, SLC39A12, SOCS5, SUCLG2, TAF4B, TOPORS

Column: NIHMS1554664-supplement-Sup_DataSet_4.xlsx-GO_PD_FB-Unnamed_277
Genes (19): AGXT, ARFGAP3, CBX4, CCDC69, CFL1, DAPK3, DRD2, E2F4, GAS2, IPO7, JUN, MIF, OPRPN, RXRA, RYR1, SHC1, SMAD3, TTC12, UBA52

Column: NIHMS1554664-supplement-Sup_DataSet_4.xlsx-GO_PD_FB-Unnamed_278
Genes (19): ACOT12, CALM1, CCDC15, DAND5, DVL3, ERCC6, KPNA4, KRT2, LAMTOR1, LONP1, MIS12, NKX3-1, NUP62, ONECUT3, PAK1, PGAM5, PYDC2, RPS7, WTIP

Column: NIHMS1554664-supplement-Sup_DataSet_4.xlsx-GO_PD_FB-Unnamed_279
Genes (19): CARM1, CDH5, CEP43, CHAMP1, CHEK1, CRIPTO, DUSP15, GNG3, INS, MAJIN, MMRN2, MXD3, NF1, NLRP7, PDP2, QARS1, QRFPR, RGS21, RPS3

Column: NIHMS1554664-supplement-Sup_DataSet_4.xlsx-GO_PD_FB-Unnamed_280
Genes (16): ACSM6, ADA, CHEK1, COL25A1, FEZ1, GREM2, ING2, LRP5, LRRC15, PRC1, PTPRM, RERE, SPINT2, TAOK2, UBE2V1, WEE2

Column: NIHMS1554664-supplement-Sup_DataSet_4.xlsx-GO_PD_FB-Unnamed_281
Genes (17): CCT5, CERS1, CHTF8, CST9, DCTN1, DIRAS3, DIXDC1, INS, JUP, NDNF, PPIA, PRDM16, RGMA, SERPINF2, SRC, TIRAP, ZGLP1

Column: NIHMS1554664-supplement-Sup_DataSet_4.xlsx-GO_PD_FB-Unnamed_282
Genes (17): ADRA2A, ASCL5, CAV3, CCDC8, CLEC14A, CSPG4, DBNDD2, DPP4, FADD, ITGB3, MZT1, NEK7, PEA15, PEX14, POM121, PPP1R14B, RILPL2

Column: NIHMS1554664-supplement-Sup_DataSet_4.xlsx-GO_PD_FB-Unnamed_283
Genes (17): BCL10, BUB1, CEBPA, ERO1A, FER, FOXC2, GH1, IPO4, NKX2-5, RBM14, SCLT1, STAT3, SULT1B1, TTC23L, UBC, VANGL2, WFIKKN2

Column: NIHMS1554664-supplement-Sup_DataSet_4.xlsx-GO_PD_FB-Unnamed_284
Genes (16): ADAM8, BICD1, BMP8A, CENPX, CHCHD10, CREG1, GTF2A1L, JUN, MAP10, MAPKAPK2, MB, MME, PC, PODN, STRADA, WFDC13

Column: NIHMS1554664-supplement-Sup_DataSet_4.xlsx-GO_PD_FB-Unnamed_285
Genes (16): CEBPA, CPAP, CYSLTR2, DCAF6, DUSP19, GLMN, INSR, LYN, MDM4, NOG, NUP62, S1PR2, STAT5B, SVBP, TOMM20L, WFDC12

Column: NIHMS1554664-supplement-Sup_DataSet_4.xlsx-GO_PD_FB-Unnamed_286
Genes (16): GSTA3, GTF2H5, HAUS1, HAUS3, KPNA5, LGALS9, MZT2B, NR1I3, PINX1, RIC8A, RIT2, RYR2, S100A12, SYCE1, WFDC5, ZNF703

Column: NIHMS1554664-supplement-Sup_DataSet_4.xlsx-GO_PD_FB-Unnamed_287
Genes (14): B4GAT1, CLDN5, COL4A3, ERBB4, GRM1, HAUS1, MTOR, NME6, PSAP, SH3BP5L, SPC25, TGFA, UBXN2B, USP21

Column: NIHMS1554664-supplement-Sup_DataSet_4.xlsx-GO_PD_FB-Unnamed_288
Genes (14): AVPR1B, BANK1, CCNYL1, CHST2, CST6, GDF3, HDGF, MICAL3, MTBP, OPA1, POC5, PRELID1, RCC2, TRIM36

Column: NIHMS1554664-supplement-Sup_DataSet_4.xlsx-GO_PD_FB-Unnamed_289
Genes (13): ANGPT1, BCL9L, CALR, CARD16, CETN3, ECI2, EFNA1, FZD5, HAUS5, LHX9, PCCA, PDE3A, SFN

Column: NIHMS1554664-supplement-Sup_DataSet_4.xlsx-GO_PD_FB-Unnamed_290
Genes (13): A2M, ARNT, CRADD, FIS1, GAL3ST3, HNRNPU, MOS, NPY4R, PAQR3, PINX1, PRKCA, PTPN11, TMPRSS6

Column: NIHMS1554664-supplement-Sup_DataSet_4.xlsx-GO_PD_FB-Unnamed_291
Genes (13): ANG, ANTXR1, CHST1, CRIP1, GATA2, HES6, INAVA, LRRTM4, MAGI2, MUS81, RANBP2, SPMIP4, TNIK

Column: NIHMS1554664-supplement-Sup_DataSet_4.xlsx-GO_PD_FB-Unnamed_292
Genes (13): CEP112, CPEB1, DNAAF1, EGR3, GSTM2, MSRA, PROK2, ROBO1, SACK1G, SH3RF1, SMCR8, TMF1, TNKS

Column: NIHMS1554664-supplement-Sup_DataSet_4.xlsx-GO_PD_FB-Unnamed_293
Genes (13): ADORA1, ALX1, ANG, B3GALT6, CCSAP, IHO1, LIMD1, MAP3K7CL, PHB2, SERPINA9, UMODL1, VWC2, WNT3A

Column: NIHMS1554664-supplement-Sup_DataSet_4.xlsx-GO_PD_FB-Unnamed_294
Genes (13): B3GNT4, C10orf90, CCSAP, FGF18, MACIR, NEK10, NFKBIZ, PHB2, SERPINA6, SKOR1, SPINK6, TOP6BL, UBA52

Column: NIHMS1554664-supplement-Sup_DataSet_4.xlsx-GO_PD_FB-Unnamed_295
Genes (13): ACSF3, ADSL, CCBE1, CCNL1, CEP295NL, GCGR, GDF6, NR1I2, SKA1, SRC, TDRD12, TSEN2, USP47

Column: NIHMS1554664-supplement-Sup_DataSet_4.xlsx-GO_PD_FB-Unnamed_296
Genes (12): AQP1, CST5, LEMD3, MTDH, MTHFR, NODAL, PPP3R1, SLC16A1, SOCS4, SPDYA, TBX1, TRIM33

Column: NIHMS1554664-supplement-Sup_DataSet_4.xlsx-GO_PD_FB-Unnamed_297
Genes (13): ACOT4, BTC, CCT8, CST2, EGLN2, GHRL, LRGUK, MYH6, OAZ2, POM121L12, PRKCD, TACSTD2, ZEB1

Column: NIHMS1554664-supplement-Sup_DataSet_4.xlsx-GO_PD_FB-Unnamed_298
Genes (12): ADAMTSL2, ANKRD1, CCNB2, CDC25A, CPTP, CST1, NPM1, NRG1, OPLAH, PRKD1, SPAG17, UBE2C

Column: NIHMS1554664-supplement-Sup_DataSet_4.xlsx-GO_PD_FB-Unnamed_299
Genes (12): CENPS, FMN2, FTCDNL1, HES5, KIT, MGMT, MST1R, PIPOX, PPP1R27, PPRC1, PTP4A3, SKI

Column: NIHMS1554664-supplement-Sup_DataSet_4.xlsx-GO_PD_FB-Unnamed_300
Genes (12): ARL6IP1, B3GNT3, BRAF, CCNE2, CIB1, DHFR, DUSP7, EYA3, NPAT, RYR2, SASS6, WFDC10B

Column: NIHMS1554664-supplement-Sup_DataSet_4.xlsx-GO_PD_FB-Unnamed_301
Genes (12): ARID5B, CASP3, CHST13, GAS6, HYDIN, MIXL1, NAA80, PPP2R2D, RAPGEF6, SERPINB9, SMURF1, XDH

Column: NIHMS1554664-supplement-Sup_DataSet_4.xlsx-GO_PD_FB-Unnamed_302
Genes (12): ATP6V0D1, BMPR2, CARTPT, DYRK1A, ERCC4, IBA57, NCF1, NR2F2, PPP1R2, RNF34, SAP18, TMEM158

Column: NIHMS1554664-supplement-Sup_DataSet_4.xlsx-GO_PD_FB-Unnamed_303
Genes (12): ADO, CALM3, DRC1, FNTB, LRRC19, SKOR2, SP1, SYK, TAOK1, THRB, TOM1L2, TRIAP1

Column: NIHMS1554664-supplement-Sup_DataSet_4.xlsx-GO_PD_FB-Unnamed_304
Genes (11): AURKAIP1, CCDC28B, CHST15, DNAH3, KRT16, POU4F2, PROS1, RET, SHC1, SOX7, UBA52

Column: NIHMS1554664-supplement-Sup_DataSet_4.xlsx-GO_PD_FB-Unnamed_305
Genes (11): ADI1, BEND6, CHMP6, FBXW5, FCRL3, NANOS1, OPRPN, RBM14, SOCS3, SPATC1L, SPRED1

Column: NIHMS1554664-supplement-Sup_DataSet_4.xlsx-GO_PD_FB-Unnamed_306
Genes (11): BNIP3, CIB1, EIF2AK3, FGFR4, FRS2, GSTA5, PCNT, PEG10, PTPN14, SON, TMEM201

Column: NIHMS1554664-supplement-Sup_DataSet_4.xlsx-GO_PD_FB-Unnamed_307
Genes (11): BRSK1, CNTD1, CYCS, DVL3, FLRT2, HMGB1, LEFTY1, SLC25A10, SMPD1, STARD9, TADA1

Column: NIHMS1554664-supplement-Sup_DataSet_4.xlsx-GO_PD_FB-Unnamed_308
Genes (11): ALOX15, CCDC116, CHST6, CST9, FOXD1, GP1BA, HORMAD2, ILK, JMY, SEMA4A, TPPP3

Column: NIHMS1554664-supplement-Sup_DataSet_4.xlsx-GO_PD_FB-Unnamed_309
Genes (10): ACSM5, CCNF, EVL, HASPIN, MAPK7, MED21, RSPH1, SCIMP, SOCS1, TNFRSF10D

Column: NIHMS1554664-supplement-Sup_DataSet_4.xlsx-GO_PD_FB-Unnamed_310
Genes (10): ACSM2A, CDYL, DUSP18, EPHB4, GNG3, MAPKAPK2, PCNT, PDE6G, SH2B1, TNFRSF10C

Column: NIHMS1554664-supplement-Sup_DataSet_4.xlsx-GO_PD_FB-Unnamed_311
Genes (10): ACOT1, CFAP157, CRK, DISC1, FGF19, HNRNPU, INKA1, NF1, RNF212, WFIKKN2

Column: NIHMS1554664-supplement-Sup_DataSet_4.xlsx-GO_PD_FB-Unnamed_312
Genes (10): BBS5, BRSK1, DGAT1, GEN1, NOD2, PEA15, RTN4RL1, S100A2, UBP1, WFDC5

Column: NIHMS1554664-supplement-Sup_DataSet_4.xlsx-GO_PD_FB-Unnamed_313
Genes (10): CST6, IGF2, IVL, JAZF1, MCMDC2, MRTFB, SP1, SRC, TAOK1, VANGL2

Column: NIHMS1554664-supplement-Sup_DataSet_4.xlsx-GO_PD_FB-Unnamed_314
Genes (10): CD28, CDK12, DPP4, HEXIM1, HIPK1, LMNA, MAPKAPK2, PRELP, SFN, WNT3A

Column: NIHMS1554664-supplement-Sup_DataSet_4.xlsx-GO_PD_FB-Unnamed_315
Genes (10): A2M, AURKB, CD300A, DUSP19, GABPA, KASH5, KIF15, MTOR, RTN4RL2, SPOCK3

Column: NIHMS1554664-supplement-Sup_DataSet_4.xlsx-GO_PD_FB-Unnamed_316
Genes (10): BOK, C14orf39, CAMK2N2, MAP3K3, MLST8, MMS19, RACGAP1, S100A12, SERPINA11, SULT1C3

Column: NIHMS1554664-supplement-Sup_DataSet_4.xlsx-GO_PD_FB-Unnamed_317
Genes (10): CCDC78, CHP1, GRIN1, MAP4K2, PHACTR4, POC1A, RNF20, RRS1, TGFA, THEM5

Column: NIHMS1554664-supplement-Sup_DataSet_4.xlsx-GO_PD_FB-Unnamed_318
Genes (10): BMPR2, CALR, CCNF, CEP44, FZD5, HEXIM2, PPARGC1B, PRKAR1B, SULT1A1, UMODL1

Column: NIHMS1554664-supplement-Sup_DataSet_4.xlsx-GO_PD_FB-Unnamed_319
Genes (10): ADAM9, INAVA, MED7, PIDD1, PRKAA2, RANBP3L, RCC1, SERPINA5, TPK1, ZNF580

Column: NIHMS1554664-supplement-Sup_DataSet_4.xlsx-GO_PD_FB-Unnamed_320
Genes (10): DISC1, GAL3ST4, GRIP1, LRRK2, MEIOC, PKIG, PROK2, SPINK6, SYNJ2BP, ZNF12

Column: NIHMS1554664-supplement-Sup_DataSet_4.xlsx-GO_PD_FB-Unnamed_321
Genes (10): ACSL5, ADORA1, CEP295NL, EMP2, LRRC66, MAP2K1, MAPK15, PHAX, TRIM46, USP16

Column: NIHMS1554664-supplement-Sup_DataSet_4.xlsx-GO_PD_FB-Unnamed_322
Genes (10): CLASP2, DCAF13, LTB4R2, NEK10, NEUROG1, PAK2, ROR2, SFR1, SPOCK3, SULT1A2

Column: NIHMS1554664-supplement-Sup_DataSet_4.xlsx-GO_PD_FB-Unnamed_323
Genes (10): F2R, GPX1, GSTK1, RBPMS, RGS14, RYK, SERPINA3, SPICE1, TDRKH, TMEM67

Column: NIHMS1554664-supplement-Sup_DataSet_4.xlsx-GO_PD_FB-Unnamed_324
Genes (10): ADRB2, ATXN7, CCR1, ENPP1, INCA1, NRG1, RAD51B, SOX2, TNFSF12, WRN

Column: NIHMS1554664-supplement-Sup_DataSet_4.xlsx-GO_PD_FB-Unnamed_325
Genes (10): CFAP100, CRIPTO, FAR1, PPP1R26, SKI, TEX19, TNFSF15, TTC8, ZC3H12A, ZEB2

Column: NIHMS1554664-supplement-Sup_DataSet_4.xlsx-GO_PD_FB-Unnamed_326
Genes (10): ABRAXAS2, CEP97, ELK4, ELOVL2, GPS1, INSL3, MRTFA, MST1R, SIAH2, SPRY1

Column: NIHMS1554664-supplement-Sup_DataSet_4.xlsx-GO_PD_FB-Unnamed_327
Genes (10): CTBP1, DUSP7, EPGN, LCK, PDCD6, POC1A, ROBO1, SPINK14, STOX1, SULT1C4

Column: NIHMS1554664-supplement-Sup_DataSet_4.xlsx-GO_PD_FB-Unnamed_328
Genes (10): ARHGAP35, CHSY3, GMFB, HAND2, ITGB3, MAP3K2, MAP9, PLCB1, RAPSN, WFDC10B

Column: NIHMS1554664-supplement-Sup_DataSet_4.xlsx-GO_PD_FB-Unnamed_329
Genes (9): CCDC38, CEP57L1, GAS6, NPY5R, RANBP3L, RRP1B, SERPINA1, SULT1C2, YWHAG

Column: NIHMS1554664-supplement-Sup_DataSet_4.xlsx-GO_PD_FB-Unnamed_330
Genes (9): AIRE, CDC42SE1, CDK1, CEP295, CHEK2, CHMP4C, F2RL1, GRIN2A, PAPSS2

Column: NIHMS1554664-supplement-Sup_DataSet_4.xlsx-GO_PD_FB-Unnamed_331
Genes (9): ACOT6, CARTPT, CEP57, DNAAF5, FOXL2, KNTC1, PRMT2, SERPINB2, UBB
